Paper: PMC3898077
Source: Rummagene, which extracts columns of genes from supplementary tables. Genes are given as human symbols even where the study used another organism, and not in the table's order.

Column: main.nxml--Disease
Caption: CAG expansion and for which the pathogenic threshold is approximately 35 to 40 repeats (**Table 1**)  Summary of CAG characteristics in diseases caused by CAG coding expansionsIntermediate alleleATN1ATXN1ATXN2ATXN3TBPHTTAR
Genes (6): ATXN1 ATXN3 ATN1 TBP AR HTT

Column: main.nxml--Gene
Genes (7): TBP ATXN3 AR ATXN2 ATXN1 HTT ATN1
